Gene lists read by software from the paper's tables and supplementary files (Rummagene). Names were converted to human gene symbols, whatever the organism studied; row order is not kept.

Genes (13): AFF3 CHD2 CHST10 EIF5B ERBB4 FAM174B IKZF2 LIPT1 NPAS2 REV1 SPAG16 TSGA10 TXNDC9
Column: pgen.1002921.s008.doc-0-Unnamed_2
Caption: TSGA10 was downregulated in both tubulointerstitial and glomerular enriched kidney biopsies (Figure 2 and **Table S4**)  Gene expression in early DN versus living donor kidney biopsies. All genes within a 2 Mb window (1 Mb upstream and downstream) of the three main signals (rs7583877/AFF3, rs12437854/15q26, rs7588550/ERBB4) were studied.(DOC)  Click here for additional data file

Paper: PMC3447939
